Paper: PMC10008983
Source: Rummagene, which extracts columns of genes from supplementary tables. Genes are given as human symbols even where the study used another organism, and not in the table's order.

Column: mmc2.xlsx-allTargets_symbol-Symbol
Caption: Multimedia component 2
Genes (286): ABO ACADM ACP3 ADAM17 ADH1B ADH1C ADH5 ADK AHCY AKR1B1 AKR1C1 AKR1C3 AKT1 AKT2 ALB ALDH2 ALDOA AMD1 AMY1A AMY1B AMY1C AMY2A ANG ANXA5 APCS APRT AR ARG2 ARHGAP1 ARSA ATIC ATOX1 AZGP1 B3GAT1 BACE1 BAG1 BCAT2 BCHE BIRC7 BLVRB BMP7 BST1 BTK C1R C1S C8G CA1 CA12 CA2 CASP3 CASP7 CBR1 CBS CCL5 CCNA2 CCNT1 CD1A CD209 CDA CDC42 CDK2 CDK5R1 CDK6 CES1 CFB CFD CHEK1 CHIT1 CLEC4M CLK1 CMA1 CPB1 CRAT CSNK1G2 CSNK2A1 CTNNA1 CTSB CTSD CTSF CTSG CTSK CTSS CYP2C9 DAPK1 DCK DDX6 DHFR DHODH DPEP1 DPP4 DTYMK DUSP6 EGFR ELANE EPHA2 EPHB4 EPHX2 ERBB4 ESR1 ESRRG F10 F11 F2 F7 FABP3 FABP4 FABP6 FABP7 FAP FCAR FDPS FECH FGFR1 FGFR2 FHIT FKBP1A FKBP1B FNTA GALE GALK1 GART GBA1 GCK GLO1 GNPDA1 GP1BA GPI GSK3B GSTA1 GSTP1 GSTT2B HAGH HCK HDAC8 HEXB HINT1 HK1 HMGCR HNMT HRAS HSD11B1 HSD17B1 HSP90AA1 HSP90AB1 HSPA8 ICAM2 IGF1 IGF1R IL2 IMPA1 IMPDH1 IMPDH2 INSR ISG20 ITK JAK2 JAK3 KAT2B KDR KIF11 KIT KYAT1 LCK LDHB LGALS2 LGALS3 LGALS7 LGALS7B LYZ MAN1B1 MAOB MAPK10 MAPK14 MAPK8 MAPKAPK2 MDM2 ME2 MET MIF MMP12 MMP13 MMP2 MMP3 MMP7 MMP8 MMP9 MTAP MTHFD1 NCS1 NMNAT1 NOS2 NOS3 NPR3 NQO1 NQO2 NR1H2 NR1H3 NR1I2 NR3C2 NT5M NUDT9 OAT OTC PADI4 PAH PAK6 PAPSS1 PARP1 PCK1 PDE3B PDE4B PDE4D PDE5A PDK2 PDPK1 PGR PIK3CG PIM1 PKLR PLA2G2A PLAU PLEKHA4 PLK1 PNMT PNP PNPO PPARA PPARD PPARG PPCDC PPIA PRKACA PRKCQ PTPN1 PTPN11 PYGL RAB11A RAB5A RAC2 RARG RBP4 REG1A REN RHEB RHOA RNASE2 RNASE3 RNASE4 RORA RTN4R RXRA SDS SEC14L2 SELE SELP SERPINA1 SETD7 SHBG SHMT1 SOD2 SORD SRC SRM STAT1 SULT2A1 SYK TGFBR1 TGFBR2 TGM2 TGM3 THRA THRB TK1 TNK2 TPH1 TPI1 TRAPPC3 TREM1 TTR TYMP TYMS UCK2 WAS XIAP YARS1 ZAP70

Column: mmc6.xlsx-score3-name
Caption: Multimedia component 6
Genes (13): AKT1 EGFR ESR1 HRAS HSP90AA1 IGF1 JAK2 LCK MAPK14 MDM2 PTPN11 RHOA SRC

Column: mmc4.xlsx-Drug_Disease-Symbol
Caption: Multimedia component 4
Genes (174): ACADM ADH5 ADK AHCY AKR1B1 AKR1C1 AKR1C3 AKT1 AKT2 ALB ALDH2 ALDOA ANXA5 APRT AR ARG2 ARSA ATIC B3GAT1 BACE1 BAG1 BIRC7 BMP7 BTK C1S C8G CA12 CASP3 CASP7 CBR1 CBS CCL5 CCNA2 CCNT1 CD1A CD209 CDA CDC42 CDK2 CDK6 CES1 CFB CFD CHEK1 CLEC4M CRAT CSNK2A1 CTSB CTSD CTSG CYP2C9 DAPK1 DCK DDX6 DHFR DHODH DPEP1 DPP4 DTYMK EGFR ELANE EPHA2 EPHB4 EPHX2 ERBB4 ESR1 F10 F2 F7 FAP FECH FGFR1 FGFR2 FHIT GALK1 GART GBA1 GLO1 GP1BA GSK3B GSTA1 GSTP1 HCK HDAC8 HK1 HMGCR HNMT HRAS HSD11B1 HSP90AA1 HSP90AB1 HSPA8 ICAM2 IGF1 IGF1R IL2 IMPDH1 IMPDH2 INSR ISG20 JAK2 JAK3 KAT2B KDR KIT LCK LGALS3 MAPK10 MAPK14 MAPK8 MDM2 ME2 MET MIF MMP2 MMP7 MMP8 MMP9 MTAP MTHFD1 NOS2 NOS3 NPR3 NQO1 NR1H2 OAT PAH PARP1 PDE3B PDE4B PDE4D PGR PIK3CG PIM1 PLAU PLEKHA4 PLK1 PNP PPARG PPIA PRKACA PRKCQ PTPN1 PTPN11 PYGL RAB11A RAB5A RAC2 REN RHOA RORA RTN4R RXRA SELE SELP SHBG SHMT1 SOD2 SRC STAT1 SYK TGFBR1 TGFBR2 THRB TK1 TPH1 TPI1 TTR TYMP TYMS UCK2 WAS XIAP ZAP70

Column: mmc5.xlsx-string_interactions_short-node1
Caption: Multimedia component 5
Genes (128): ACADM ADH5 ADK AHCY AKR1B1 AKR1C1 AKR1C3 AKT1 AKT2 ALB ALDH2 ALDOA ANXA5 APRT AR ARG2 ATIC BAG1 BIRC7 BMP7 BTK CASP3 CASP7 CBR1 CCL5 CCNA2 CCNT1 CD1A CD209 CDA CDC42 CDK2 CDK6 CFB CHEK1 CLEC4M CRAT CSNK2A1 CTSB CTSD CTSG CYP2C9 DCK DDX6 DHFR DHODH DPP4 DTYMK EGFR ELANE EPHA2 EPHB4 EPHX2 ERBB4 ESR1 F10 F2 FGFR1 FGFR2 GALK1 GART GP1BA GSK3B GSTA1 GSTP1 HCK HDAC8 HK1 HMGCR HRAS HSD11B1 HSP90AA1 HSP90AB1 HSPA8 ICAM2 IGF1 IGF1R IL2 IMPDH1 INSR ISG20 JAK2 JAK3 KAT2B KDR KIT LCK LGALS3 MAPK10 MAPK14 MAPK8 MDM2 MET MMP2 MMP9 MTHFD1 NOS2 NOS3 NR1H2 PDE3B PDE4B PDE4D PGR PIK3CG PIM1 PLAU PLK1 PNP PPARG PRKACA PRKCQ PTPN1 PTPN11 RAB11A RAB5A RAC2 RHOA RXRA SHMT1 SOD2 SRC SYK TGFBR1 TGFBR2 THRB TK1 TYMP WAS

Column: mmc5.xlsx-string_interactions_short-node2
Caption: Multimedia component 5
Genes (123): ADK AHCY AKR1C3 AKT2 ALB ALDH2 ANXA5 APRT AR ATIC BAG1 CASP3 CASP7 CBR1 CCNA2 CCNT1 CD209 CDC42 CDK2 CDK6 CES1 CFD CHEK1 CLEC4M CTSD DAPK1 DCK DHFR DHODH DPP4 EGFR ELANE EPHX2 ERBB4 ESR1 F2 F7 FGFR2 GART GLO1 GP1BA GSK3B GSTA1 GSTP1 HCK HK1 HRAS HSP90AA1 HSP90AB1 HSPA8 ICAM2 IGF1 IGF1R IL2 IMPDH1 IMPDH2 INSR JAK2 JAK3 KAT2B KDR KIT LCK LGALS3 MAPK10 MAPK14 MAPK8 MDM2 MET MIF MMP2 MMP7 MMP8 MMP9 MTAP MTHFD1 NOS2 NOS3 NQO1 OAT PAH PARP1 PDE3B PDE4B PDE4D PGR PIK3CG PIM1 PLAU PLK1 PNP PPARG PRKACA PRKCQ PTPN1 PTPN11 RAB5A RAC2 REN RHOA RORA RTN4R RXRA SELP SHBG SHMT1 SOD2 SRC STAT1 SYK TGFBR1 TGFBR2 THRB TK1 TPH1 TPI1 TTR TYMP TYMS UCK2 WAS XIAP ZAP70
